Source: Rummagene, which extracts columns of genes from supplementary tables. Genes are given as human symbols even where the study used another organism, and not in the table's order.

Genes (7): KRT5, KRT4, KRT3, KRT1, KRT9, KRT7, KRT10
Column: fpsyg-12-802821.nxml--Unnamed_2
Caption: approach, we design an illustrative case. The case includes 11 samples, as shown in **Table 2**  Example of stack integrationKNNK1K2K3K4K5K6K7K8K9K10K11

Paper: PMC8803736
